Paper: PMC12669502
Source: Rummagene, which extracts columns of genes from supplementary tables. Genes are given as human symbols even where the study used another organism, and not in the table's order.

Column: sj-xls-2-tct-10.1177_15330338251401265.xls-Sheet1-Supplementary_Table_1_candidate_TEX-related_genes
Genes (147): ABI3 ADGRE5 AIF1 ALOX5AP APOBEC3C APOBEC3G BATF BIRC3 BST2 BTG3 C1orf162 CARD16 CCL4 CCL4L2 CCL5 CCR1 CCR5 CCR7 CD2 CD27 CD38 CD3D CD4 CD40LG CD5 CD52 CD69 CD74 CD82 CD84 CD8A CLEC2B CLEC2D CORO1A CSF1 CST7 CTLA4 CTSC CTSW CXCL13 CXCR6 CYTIP DHRS3 DOK2 FASLG FCMR FOXP3 GALM GBP2 GBP5 GEM GNLY GPR183 GZMA GZMB GZMH GZMK HAVCR2 HCST HLA-A HLA-B HLA-DMA HLA-DMB HLA-DPA1 HLA-DPB1 HLA-DQA1 HLA-DQB1 HLA-DRA HLA-DRB1 HLA-DRB5 ICOS IFI16 IFI27 IKZF3 IL10RA IL1R2 IL2RA IL2RB IL32 IL7R ISG15 ITGA4 JAML LAG3 LCK LCP1 LSP1 MAL MS4A6A MX1 NCF4 NCOR2 NFKBIA NKG7 NPC2 OASL PDCD1 PIK3IP1 PLAC8 PLEKHF1 PLSCR1 PRDM1 PRF1 PRKCH PSMB8 PSMB9 PSME2 PTPN6 PTPN7 RASAL3 RASGRP2 RGS1 RSAD2 SAMD9L SAMSN1 SCCPDH SEL1L3 SELL SERPINB1 SH2D1A SH2D2A SIRPG SIT1 SLA SLA2 SOCS1 SPN SPOCK2 TAGAP TAP1 TBC1D10C TCF7 TIGIT TIMD4 TNFAIP3 TNFAIP8 TNFRSF1B TNFRSF25 TNIP1 TNS3 TSPAN17 TYMP UCP2 USP18 VCAM1 XCL2 ZNF683

Column: sj-xls-3-tct-10.1177_15330338251401265.xls-Sheet1-Supplementary_Table_2_TEX_prognostic-related_genes
Genes (9): ABI3 AIF1 CD82 CLEC2B CTSC DOK2 MS4A6A NCF4 TNFRSF25
